Gene lists read by software from the paper's tables and supplementary files (Rummagene). Names were converted to human gene symbols, whatever the organism studied; row order is not kept.

Genes (6): F7, F2, F5, ATP5PF, F3, F8
Column: v1.xml-Table_1-Run

Paper: PMC6761994
